Paper: PMC4499475
Source: Rummagene, which extracts columns of genes from supplementary tables. Genes are given as human symbols even where the study used another organism, and not in the table's order.

Column: v1.xml-Table_2-Gene
Genes (9): PDE1C, PDE2A, PDE4B, PDE5A, PDE6A, PDE6B, PDE6C, PDE8A, PDE8B
